Paper: PMC12126892
Gene lists read by software from the paper's tables and supplementary files (Rummagene). Names were converted to human gene symbols, whatever the organism studied; row order is not kept.

Column: 12885_2025_Article_14396.nxml-Table_2-Genes
Genes (32): PZP, HPSE, CTSD, B2M, UBR4, B4GAT1, AFDN, PTPRJ, RAP1B, HBA2, PRDX2, TAGLN2, CHST9, MDH2, RBBP9, CFL1, PARVG, HNRNPA1, CORO1A, ANTXR1, SH3BGRL3, CENPU, GSTO1, MPO, HSP90AB1, GOT1, ABCC5, KIAA1958, IGFBP2, FLNA, TUBA4A, NME2

Column: 12885_2025_Article_14396.nxml-Table_3-Gene
Genes (9): TAGLN2, HSP90AB1, CFL1, GSTO1, B2M, CTSD, IGFBP2, FLNA, SH3BGRL3

Column: 12885_2025_Article_14396.nxml-Table_4-Gene_name
Genes (6): B2M, CFL1, HSP90AB1, TAGLN2, CTSD, SH3BGRL3
